Paper: PMC6116388
Source: Rummagene, which extracts columns of genes from supplementary tables. Genes are given as human symbols even where the study used another organism, and not in the table's order.

Column: 12967_2018_1612_MOESM2_ESM.docx-0-gene
Caption: between male and female individuals. For this purpose, we focused on public datasets (GEO: GSE57345-GPL1153**2**)  Additional file 2. List of predicted sex-responsive drugs on human heart
Genes (116): GRID1, ELAVL3, SP3, U2SURP, STS, PXYLP1, SPDL1, CPLX3, PTPRA, DOK5, UTY, RTN2, RPS4Y1, NIT1, FMO5, ESR2, CD99, FHIT, CACNA2D3, KDM5D, WRN, MINDY3, DDX3X, RPS4Y2, CA5B, TXLNG, CLPP, DMAC2, ZNF410, DAZ1, TMEM143, MPI, SYAP1, DAZ2, WSCD1, SACK1B, FRMD5, EIF2S3, GTPBP6, TPP1, CDC73, ZNF470, TMSB4Y, TEC, CSRP2, NALF2, MBNL3, MDGA1, JMJD1C, MYEF2, KDM5C, ATP6V0E2, SAMD5, USP9Y, NIPAL3, PPM1E, ITPKA, HMGCL, CLIC2, ZNF502, NLGN4Y, PGAP2, HOPX, POC5, BMI1, SLC15A2, TRIM44, PRDM5, RPS4X, GPX3, BEX3, EIF1AX, ZC3H12B, KDM6A, ZFY, NPTX2, STAG1, DHX15, EIF1AY, PCDH20, ZBTB35, CD24, DNER, DDX3Y, SLC36A2, PUDP, FRAS1, R3HCC1L, SMC1A, SIPA1L1, NCSTN, MCTP2, ASIP, GNAL, KCNJ3, ZBED1, ASMTL, SWSAP1, NAA10, GSTM2, BTBD10, HS6ST3, H2BC12, ARL13B, ADAM11, RAPGEF6, ZFX, FABP6, CAMTA1, TMEM161A, QSER1, ASTN2, SV2B, STARD4, RNF187, ETNK2
